Paper: PMC8037554
Source: Rummagene, which extracts columns of genes from supplementary tables. Genes are given as human symbols even where the study used another organism, and not in the table's order.

Column: ijms-22-03418.nxml--Targets
Caption: tissues and these particular signatures could indeed be used in GC diagnosis and prognosis (**Table 1**)  Summary of molecules that can be used as potential biomarkers and therapeutic targets for GCCA19-9EGFRHGFVEGFR-1/2/3; PDGFR-β; FGFR1/2/3FGFR2mTOR pathwayHDGFc-Metc-Met kinase activityBST2CEACAM6
Genes (7): BST2, CEACAM6, EGFR, FGFR2, HDGF, HGF, MET
